Gene lists read by software from the paper's tables and supplementary files (Rummagene). Names were converted to human gene symbols, whatever the organism studied; row order is not kept.

Genes (22): ADAMTS8, ALDH1A2, CD38, CFB, FHL2, GNG2, IFI27, IFIT3, LPAR1, LYN, MMP1, MMP7, MX1, NNMT, OAS1, PLA2G4A, PPARGC1A, RDH10, RGS11, RGS16, SNCA, THSD7A
Column: fendo-14-973930.nxml--Gene_name
Caption: of the significant biomolecules. The detailed information about hub-secreted protein-encoding genes was shown in **Table 4**  The physicochemical properties of the reported hub proteinsMMP1COL12A1METMMP7TNFRSF11BC3CFBSERPING1CPCFICXCL8SERPINA1FCGR3BS100A8LTF

Genes (22): BST2, C3, CFI, CXCL8, FCGR1A, HCK, IFIT1, IFIT2, IFIT3, IRF7, ISG15, LILRB2, LY96, LYN, MX1, OAS1, OAS2, RPL31, RPS12, THBS1, TLL2, VCAM1
Column: fendo-14-973930.nxml--Gene_name_1

Genes (15): C3, CFB, CFI, COL12A1, CP, CXCL8, FCGR3B, LTF, MET, MMP1, MMP7, S100A8, SERPINA1, SERPING1, TNFRSF11B
Column: fendo-14-973930.nxml--Name

Paper: PMC10231036
